Paper: PMC5646821
Source: Rummagene, which extracts columns of genes from supplementary tables. Genes are given as human symbols even where the study used another organism, and not in the table's order.

Column: pone.0186433.s004.xls-Sheet1-S1_Table_Primer_list_of_selected_DEGs_and_DEMs_in_RT-qPCR_verification_experiments
Caption: of selected DEGs and DEMs. Specific primers were designed with Beacon Designer 8.0 software (**S1 Table**)  Primer list of selected DEGs and DEMs in RT-qPCR verification experiments.(XLS)  Click here for additional data file
Genes (20): AANAT, ADRB1, APOA1, APOA4, APOB, CAMK2B, CUBN, CYP27B1, ENPP7, ID1, KAT6A, KMT2C, MAP4K3, NODAL, NOS2, NSDHL, PDE5A, PLA2G10, PLB1, ST6GALNAC5
